Paper: PMC12719631
Gene lists read by software from the paper's tables and supplementary files (Rummagene). Names were converted to human gene symbols, whatever the organism studied; row order is not kept.

Column: cmar-17-3149.nxml-Table_1-Gene
Genes (11): DLL1, VEGFA, KLF4, S100A9, S100A8, JUP, KIT, VIM, HSPA5, GAPDH, CDKN1A
